Paper: PMC10200225
Source: Rummagene, which extracts columns of genes from supplementary tables. Genes are given as human symbols even where the study used another organism, and not in the table's order.

Column: thc-31-thc236018.nxml--Gene_code
Caption: nodes in PPI network, 10 key target-genes were procured. They were AKT1, TNF, EGFR, PTGS**2**  The detailed information of the target genes for GF in the treatment of NAFLDAKT1TNFEGFRPTGS2MAPK8PPARγAPPESR1HIF1αPPARα
Genes (9): AKT1, APP, EGFR, ESR1, HIF1A, MAPK8, PPARA, PTGS2, TNF
